Gene lists read by software from the paper's tables and supplementary files (Rummagene). Names were converted to human gene symbols, whatever the organism studied; row order is not kept.

Genes (980): AARS1 ABHD1 ABHD12 ABHD3 ABI2 ABRAXAS2 ACAD11 ACBD4 ACKR3 ACKR4 ACSL6 ACTN4 ACTR10 ACTR1A ACYP1 ADAM15 ADAM19 ADAMTS18 ADAMTS19 ADAMTS3 ADAMTS8 ADAMTS9 ADK AFAP1 AFF1 AGAP1 AGBL2 AGBL4 AGBL5 AHCYL1 AKAP10 AKR1A1 AKT3 ALDH1A2 ALDOA ALKBH5 ALX3 ALX4 AMZ1 ANGEL2 ANGPT1 ANGPTL2 ANK3 ANKRD13B ANKRD42 ANKS1A ANO2 AP4M1 AP4S1 APBB3 APEH APOBR APOE ARB2A ARHGAP12 ARHGAP27 ARHGAP35 ARHGEF1 ARHGEF11 ARHGEF26 ARID1B ARID4A ARIH2 ARL17B ARL3 ARMH4 ARPC5L AS3MT ASH1L ASPHD1 ASTL ASTN2 ATF1 ATOX1 ATP13A2 ATP1A3 ATP1B3 ATP2A1 ATP5MK ATPAF2 ATRIP ATXN2L ATXN7 AUTS2 BAIAP2L2 BANK1 BCCIP BCL11A BCL11B BCL2L1 BCL7C BDNF BHLHE40 BLK BLMH BMP4 BMP6 BMP8A BMPR2 BNC2 BNIP3L BOLL BORCS7 BPTF BSN BTN1A1 BTN2A1 BTN3A2 C16orf95 C17orf58 C1orf185 C1orf54 C20orf173 C2orf69 C3orf62 CABP4 CADPS CALCRL CALD1 CAMKV CAMTA1 CAPN12 CAPZA1 CARF CARMIL1 CATSPERB CBFA2T2 CBX8 CCDC117 CCDC17 CCDC175 CCDC34 CCDC43 CCDC47 CCDC51 CCDC88C CCDC90B CCDC91 CCND1 CCP110 CD46 CD68 CDC20 CDC25A CDC42BPA CDC42EP3 CDC42SE2 CDH11 CDHR4 CDK12 CDK6 CDKN2C CELF1 CELSR3 CENPK CENPW CEP112 CEP250 CEP57 CGREF1 CHAF1A CHD6 CHIC2 CHMP7 CHPT1 CHSY1 CHTF8 CIART CILP2 CIMIP7 CKAP5 CKB CLCN2 CLEC18A CLN3 CLOCK CMPK1 CNNM2 CNPY4 COA8 COG4 COG5 COG8 COL5A2 COPB1 COQ10B CORO1A CORO1C CORO6 COX4I2 CPED1 CPNE1 CPSF6 CPT2 CRB1 CRB2 CREB3L4 CRHR1 CRKL CRMP1 CRTC2 CSF2 CSHL1 CSPG5 CTNND1 CTSB CUX1 CYTH3 DAAM1 DAAM2 DACT1 DAG1 DALRD3 DAP3 DBF4B DBNDD1 DCAKD DCC DCDC1 DCLK2 DDAH1 DDX19A DDX19B DDX42 DEF8 DEFB134 DEFB136 DENND1A DENND1B DENND4B DEPDC1B DHX30 DHX32 DIP2B DMRT3 DNAJC1 DNAJC13 DNAJC24 DNMT3B DOC2A DOCK7 DOCK9 DPEP1 DPH1 DPP3 DPP4 DPYSL2 DPYSL5 DRAM1 DRC3 DSTYK DUSP15 ECM1 EEF1AKMT2 EFCAB5 EFCAB8 EFNA1 EFNA3 EFTUD2 EGFR EIF2B5 EIF3E ELAVL4 ELL ELOVL7 ELP6 EMC2 EMILIN1 EML1 ENO4 ENPP2 ENTREP3 EPHA3 EPHA4 ERBB3 ERC2 ERCC8 ERGIC3 ERI1 ERO1B ERRFI1 ERVMER34-1 EVI2A EVI2B EXOC4 EXT1 F2 FADS1 FADS2 FAF1 FAM107B FAM117B FAM120A FAM120B FAM13A FAM167A FAM170B FAM171A2 FAM53B FANCA FANK1 FAT3 FBN2 FBXL13 FBXL17 FBXL19 FBXL20 FBXL7 FBXO42 FBXW12 FBXW8 FCHO2 FCSK FDFT1 FDPS FEN1 FES FGD6 FIMP1 FIP1L1 FLII FNBP4 FOXD2 FOXE3 FOXO3 FOXP1 FOXP2 FOXS1 FRAT1 FRMD4A FRMD4B FRYL FSIP1 FTSJ3 FURIN FXR2 FZD3 GABBR1 GAL3ST4 GATA4 GATAD2A GATAD2B GBA1 GBA2 GCAT GDE1 GDF5 GDPD3 GFAP GID4 GIGYF1 GINM1 GINS1 GIT1 GJC1 GLI3 GLIS1 GLT8D1 GMNC GNA12 GNA13 GNAI2 GNB1 GNL3 GNPTAB GOLGA1 GPATCH1 GPBP1L1 GPR135 GPR137B GRB10 GRIK5 H1-5 H2AC14 H2AC16 H2BC13 H2BC15 H3C12 H4C13 HAPLN4 HAS3 HAX1 HBP1 HCN3 HCN4 HDAC5 HDAC9 HEATR5B HEXIM1 HEXIM2 HEY2 HFE HHIP HIC1 HIF1AN HNRNPR HORMAD2 HRK HSPA5 HSPB6 HSPD1 HSPE1-MOB4 HTR1D HYI ICA1L IGF1 IGF2BP1 IGFLR1 IHO1 IL20RB IL34 ILF3 IMPDH2 INO80E IP6K1 IP6K2 IPO11 IQCJ IQCJ-SCHIP1 ISCA1 ITGAV ITGB5 ITIH1 ITIH4 JAG1 JAG2 JAM3 JKAMP JTB KANSL1 KATNA1 KBTBD2 KCNK2 KCTD13 KDM1A KHK KIAA0825 KIAA1614 KIAA1755 KIF18B KIF2A KIF5B KIF6 KIF9 KLC1 KLF11 KLF3 KLHDC8B KLHL18 KLHL27 KMT2B KPNA2 KRTCAP2 L3HYPDH LAMB2 LAMC1 LAMC2 LAMC3 LATS1 LEKR1 LEMD3 LEO1 LGR4 LHFPL2 LIMA1 LIMK2 LIN37 LLGL1 LMBR1L LPAR1 LRCH1 LRCH4 LRMDA LRP11 LRP8 LRRC17 LRRC49 LRRC71 LTAP1 LUZP1 LYPD6B MACF1 MACROD2 MAGOH MAP2 MAP3K1 MAP4 MAPK3 MAPRE1 MAPRE2 MAPRE3 MAPT MARK3 MAST2 MAST4 MAU2 MC1R MCPH1 MCRIP2 MCTP1 MED1 MEIOC MEIS2 MFAP2 MFHAS1 MIB1 MICALL1 MICOS10 MICOS10-NBL1 MIER3 MINAR2 MITF MKX MLH3 MLLT10 MMS19 MOB2 MOB4 MON1A MOV10 MPDU1 MPHOSPH9 MPL MR1 MRPL11 MRPL30 MRPL32 MRPS21 MSH3 MSRA MSRB3 MST1 MST1R MSTO1 MTCH2 MTMR3 MTMR9 MTRFR MTX1 MUC1 MYLK2 MYO15A MYO16 MYRF NADK NASP NAV2 NAV3 NBEAL1 NBEAL2 NBL1 NCAM1 NCAPD3 NCKIPSD NCOA7 NDUFA13 NDUFAF2 NDUFB8 NDUFS3 NEK4 NEK9 NEO1 NF1 NFIX NICN1 NIP7 NMT1 NOL12 NOSTRIN NPHP3 NPIPB8 NPM1 NPRL2 NR2F1 NR2F2 NRP1 NSF NSRP1 NT5C2 NT5DC2 NTAN1 NTN1 NUAK1 NUCKS1 NUDT14 NUP160 NUP210L NUP37 NUP43 NYAP1 OMG OR12D3 OR2B2 OR5V1 P4HA2 P4HTM PABPC4 PAPPA PARD3 PARD3B PARK7 PARPBP PATZ1 PAWR PBRM1 PCCA PCCB PCGF6 PCMT1 PDE3A PDGFC PDPR PDXDC1 PDZRN4 PELI3 PGBD1 PGPEP1 PI4KA PICK1 PIK3IP1 PIK3R3 PILRA PILRB PINX1 PITPNM2 PKD1 PKDCC PKLR PLCD3 PLCL1 PLEC PLEKHM1 PLEKHO1 PLXNA2 PLXNB1 PNMA2 POLR2A POLR2F POLR3B POU2F2 POU3F3 POU5F2 PPP1R21 PPP1R3B PPP4C PPP4R3A PPP6C PPWD1 PRAG1 PRDM16 PRDM7 PRKAR2A PRKCZ PROSER3 PRPF3 PRR30 PRTG PSMA3 PSMC5 PSMD14 PSMD6 PSME4 PTCH1 PTPN1 PTPN23 PVRIG PYGB QRICH1 RAB26 RAB29 RAB8B RABAC1 RABEPK RABGAP1 RABGAP1L RAD23B RAD51B RAD54L RAET1E RALGPS1 RAMP3 RAPGEF2 RASL11B RBBP5 RBM12 RBM4 RBM5 RBM6 RC3H2 RERE RFTN2 RFX4 RHOA RHOC RHOQ RHPN2 RIC8B RIT1 RNF123 RNF185 RNFT1 ROBO1 ROBO2 RORA RP1L1 RPL37A RPRD2 RPS6KB1 RRAS2 RREB1 RSPO2 RUNX2 SALL1 SCAI SCAMP3 SCAP SCFD2 SDCCAG8 SDHB SEC31B SEM1 SEMA3A SEMA3F SEMA4D SEMA6A SENP3 SEPTIN1 SETD1A SETD2 SF3B1 SF3B3 SFXN2 SGF29 SGSM2 SGTB SH2B1 SHBG SHLD3 SHTN1 SIDT1 SKIDA1 SLA SLBP SLC10A4 SLC12A8 SLC16A8 SLC17A2 SLC17A3 SLC20A2 SLC25A20 SLC26A6 SLC27A6 SLC35F6 SLC35G5 SLC35G6 SLC39A1 SLC39A13 SLC39A8 SLC41A1 SLC45A3 SLC4A10 SLC60A2 SLC68A1 SLC6A20 SLC6A4 SLF1 SLIT2 SLX4IP SMARCAD1 SMARCC1 SMARCD2 SMG6 SMIM15 SMIM19 SNAP91 SNCAIP SND1 SNRPD1 SNTB2 SNX2 SORBS3 SOX7 SPAG4 SPATA21 SPATS2L SPC25 SPDYE3 SPI1 SPIRE2 SPON2 SPPL2C SPRY2 SPTBN1 SREBF1 SRPK2 SRR SSBP3 SSBP4 SSH2 ST3GAL2 ST7L STAB1 STAG3 STH STIL STIMATE STIMATE-MUSTN1 STK17B STN1 STRADA STRBP STRIP1 STRN STRN3 STX1B STX4 STX6 SUFU SUGP1 SULT1A1 SULT1A2 SUPT3H SYBU SZRD1 SZT2 TACC3 TAF6 TANC2 TANGO6 TAOK1 TAOK2 TARS2 TBC1D10B TBC1D5 TBX6 TCF25 TCF4 TCF7L2 TCTA TEX46 TFDP2 TFPI TG THADA THBS1 THBS3 THOC7 THSD4 TIE1 TLCD3B TLE4 TLK2 TM6SF2 TMA7 TMCC2 TMED10 TMED6 TMEM129 TMEM161B TMEM165 TMEM214 TMEM219 TMEM258 TMEM273 TMEM69 TMIGD1 TMOD3 TNFSF12 TNFSF12-TNFSF13 TNFSF13 TNIK TNKS TNRC6A TOM1L2 TOX3 TPM3 TPX2 TRAIP TRAPPC13 TREX1 TRIM23 TRIM27 TRIM38 TRIM46 TRIM8 TRIOBP TRPS1 TSC22D2 TSC22D4 TSR1 TSSK6 TTC39A TUBA1A TUBA1B TUBB3 TUFM TUSC2 TYW5 UBAP2L UBD UBE2L3 UBTF UBXN2A UBXN6 UMPS UQCC1 UQCC5 USP19 USP3 USP4 USP46 UTP4 VAX1 VCAN VCL VEGFA VEZT VKORC1 VMP1 VPS35L VPS4A VPS9D1 VRK2 VSTM4 VWA5B2 WARS2 WASHC3 WBP1L WDR12 WDR6 WDR75 WIF1 WLS WNK2 WNT2B WNT3 WNT8B XBP1 XKR6 XRCC3 XRN1 YJEFN3 YY1AP1 ZBTB16 ZBTB26 ZBTB32 ZBTB4 ZBTB6 ZC2HC1C ZCWPW1 ZDHHC5 ZFP36L2 ZFYVE21 ZHX3 ZIC1 ZIC4 ZKSCAN1 ZKSCAN3 ZKSCAN4 ZKSCAN8 ZNF276 ZNF3 ZNF322 ZNF354C ZNF398 ZNF423 ZNF425 ZNF436 ZNF48 ZNF646 ZNF652 ZNF668 ZNF786 ZNF891 ZNRF3 ZSCAN12 ZSCAN16 ZSCAN31 ZSCAN9 ZSWIM6
Column: 41467_2020_17368_MOESM15_ESM.txt--Gene
Caption: Please see Supplementary Fig. 9 for the overlap between these pathways, and Supplementary Data **12**  Supplementary Data 12

Paper: PMC7360598
